Paper: PMC5801908
Source: Rummagene, which extracts columns of genes from supplementary tables. Genes are given as human symbols even where the study used another organism, and not in the table's order.

Column: mmc1.docx-1-Illumina_Gene_ID
Genes (53): NR4A3, SUDS3, DMPK, UMODL1, IGSF6, CSMD1, OR4A47, FABP3, BAHCC1, HSPE1, TFRC, DBN1, TP53INP1, CGGBP1, MX2, TSC22D1, TNFSF12-TNFSF13, HNRNPH1, MMP12, CCL5, PRKAG2, ZSWIM2, BZW1, KCTD1, BTN3A2, LRRC37A2, MMP9, SFTPA2, EEF1B2, ZCCHC2, MGLL, CFB, S100A4, WDR17, HLA-A, FUT8, ITPRIPL2, MYH11, KLHDC8A, USP18, KRTAP5-5, HNRNPA1, TXNRD1, AVPR1B, ORM2, CYP26B1, PLPPR5, CCNB3, MAP2K3, TP53INP2, ESM1, MED27, EIF2AK3
